Paper: PMC10742769
Gene lists read by software from the paper's tables and supplementary files (Rummagene). Names were converted to human gene symbols, whatever the organism studied; row order is not kept.

Column: genes-14-02185.nxml--Gene
Caption: of marmoset and human include congenital heart disease and maturity-onset diabetes mellitus in young (**Table 1**)  Marmoset SNVs orthologous to ClinVar SNVs. These orthologous SNVs cause the same consequence in the same annotated gene of marmoset and human and have a ClinVar significance of pathogenic, pathogenic/likely pathogenic, or likely pathogenic. We also list the functional consequences reported by the Variant Effect Predictor (VEP) and the allele frequency observed across the 84 study animalsGATA4CCDC39RECQL4USH2ASIX5SPINK1GCM2HNF1BSLC16A1KMT2DDYSFASPAIFT43KNL1ATMF5ASLTREM2PKHD1PROKR2SGK2XKR7CEP290
Genes (23): SPINK1, SLC16A1, USH2A, GATA4, DYSF, SGK2, PKHD1, F5, TREM2, XKR7, ASPA, CEP290, CCDC39, ASL, KMT2D, SIX5, IFT43, RECQL4, KNL1, HNF1B, PROKR2, ATM, GCM2
